Gene lists read by software from the paper's tables and supplementary files (Rummagene). Names were converted to human gene symbols, whatever the organism studied; row order is not kept.

Genes (90): RPL12 EEF1B2 CD27 CFAP68 RPL14 EPHX2 CDC25B EEF1G LBH TXK GPR18 DPH5 ETS1 NELL2 CD6 RGCC SIRPG TC2N CD247 FCGBP FBLN5 CCR7 KLF12 FHIT CD5 DMAC1 CD2 SBK1 LRRN3 TRABD2A HOOK1 RUNX3 MYC IL7R LCK TASL RLN2 GZMM CDR2 THEMIS NMT2 TMEM204 BNIP3 DYRK2 LILRB2 PVRIG BCL11B CD28 NUCB2 RPL13 FYN ICOS RPS15 DKK1 RPL22 ANXA2R CD3D BIN1 LEF1 TNFRSF25 GRPEL2 CD96 CRIP2 FLT3LG SPOCK2 INPP4B LY9 C12orf57 CLEC2D STMN3 C9orf72 CD40LG ITK SNRPN OCA2 TBC1D4 SYTL2 LDLR PLCG1 PIK3IP1 S1PR1 CD3E ZNF831 LTB4R KLHL3 BEX2 PRKCH HSPB1 NOSIP EPHA1
Column: 9883537.f3.txt--F
Caption: Table S2: a total of 166 crosstalk genes between ASD and EP  Click here for additional data file

Genes (194): CD28 P2RY8 SERPINE2 ABCB1 CLEC12B SULT1A2 PYCARD GTF3A PLCG1 DRC8 ATM TMEM204 LAT BCL11B C9orf72 AUTS2 FCGBP CD5 HSPB1 CDC25B RPS9 TLE5 TC2N CD248 PIK3AP1 TASL ID3 UXT C12orf57 CD27 RASGRP1 CD2 OCIAD2 SPOCK2 S1PR1 TMEM144 ABLIM1 TCF7 FBL CACHD1 LRRN3 LILRB2 SNRPD2 TXK RPL12 SLC7A6 RPS4X ANKRD55 DMAC1 IL7R ITM2A FHIT MOAP1 RPL22 GZMM NPAT THEMIS TIMM22 LBH MACROH2A2 TNFAIP6 KLF12 ILF3 PKIA GRPEL2 CALML4 CD40LG SLFN11 GRAP ABCA1 SHTN1 TTC14 CD247 KDM1B TCEA3 EPHX2 DOCK9 CD3E DYRK2 NAE1 RPL36 FLT3LG NLRC5 EEF1B2 PRKCA CD74 ZNF831 NET1 NMT2 CD6 FBLN2 SNRPN LDLRAP1 BIN1 HOOK1 DAPP1 FYN ESYT1 CD96 CRIP2 ETS1 FOXO1 RPS29 DSC1 LY9 NELL2 PRAG1 PAQR8 NOSIP SHISAL2A RPL13 CA5B LRBA SBK1 CARD16 LCK RPL4 ESYT2 STMN3 SIRPG TFEC KLHL3 RNF135 CLSTN1 GPR18 CTSC RPL23A BEX2 ICOS SMPDL3A FYB1 KIAA1671 ITPKB TBC1D4 CD3D PRKCH EDAR DGKA FOXP1 SERPINA10 BNIP3 CASP1 TNFSF13 EEF1G EIF3D RPL8 FOXK1 SYTL2 ITK MYC MAN1C1 CDR2 NAA16 CLEC2D ANXA2R SH2D1A PVRIG CCSER2 RPS15 DPH5 RUNX3 TRABD2A RCBTB2 PIK3IP1 PLEKHA1 EFNA1 RPL14 TNFRSF25 CCR7 EPHA1 CYFIP2 CEP68 TPT1 MAL FBLN5 EEIG1 CHI3L2 NOG INPP4B NUCB2 AKTIP RGCC LTB4R RNF144A AXIN2 LEF1 CFAP68 ZAP70 CEP41 RETREG1 SKAP1 ZBTB4 UBASH3A SLC16A10
Column: 9883537.f2.txt--ASD-yellow
Caption: Table S1: significant modules and genes in ASD and EP based on WGCNA  Click here for additional data file

Genes (817): ZAP70 AGL PASK FSCN1 MAK16 TMEM160 MST1 NR2C2 ITK GZMK AP3M2 KLHL29 ZNF831 GADD45G RHOT1 NUDT1 ZNF438 SLAIN1 SORBS3 BCL11B FYN SLC22A15 PDCD5 CD6 PCNT LIMK2 BCAS4 MICU1 USP4 AOAH RNF144B PKIA LSM7 SOCS2 SIRPG NEK8 HK2 ARHGAP26 TRAT1 SUCLG2 SLC25A4 CCDC167 DCUN1D4 PPP1R16B RPA3 CARS2 QKI PIK3IP1 PTCD2 PTGES3 H4C8 ARID5B PLD6 CD7 ZCCHC14 INPP4B LANCL1 ZNF544 FASN MTRFR SLA EPOR TBC1D8 CDC16 DPH5 CXCR3 MGMT NIPAL3 CD81 PIK3R1 KATNIP KCMF1 NR1H2 IRF2 CD52 PHYH H2BC21 CTNNA1 CFAP68 DIP2B PEAK3 PVRIG ECI2 FCMR MSL3 WSB1 PAAF1 ZNF213 HK3 FAM174C JDP2 STK3 ITPK1 CACNA1I FLNB NSA2 POLE3 ANKRD36B ARL5B SCRIB VEGFB NIN SLC4A7 AGPAT2 WDR6 MEFV KLHL18 NRBP2 ATP6V0E2 CCND2 SDF2L1 RPLP1 PCYT2 TRMT11 ACSL4 MFGE8 MRPL9 CCDC66 ALDH3B1 MTFP1 GPX7 FAABTP GTPBP6 TPCN2 EEF1B2 OSCAR ATP5MC1 BIRC3 MRPL23 CSNK1E WWP1 IFNAR2 SEMA4D TALDO1 TLR8 RPL22 GZMM HSD17B8 BRIX1 MLKL ZNF248 RPS28 NDUFA7 FBXO32 CXCL16 SLC38A1 MON1B QSOX1 PRKCQ BCL2 PAQR8 LDLRAP1 THEMIS LAT CARD16 SNRPF TRAF5 RNF125 HNRNPR TIGD5 RAB20 BLOC1S4 LTBR IL23A NAP1L4 SGSM2 LYRM7 TYSND1 NR3C2 HOOK1 PTK2B HES6 DNAJB6 SLC7A6 NDUFB2 LRFN3 ZBTB25 GSPT2 VPS13A EEIG1 GBE1 PGM2 DDT ZNF74 LTBP4 HACD2 SLC25A42 EXOSC8 ELMO1 GAMT GOLGA8A AMT LRRC14 C9orf72 KIF1B TMEM164 DPYD CD3G LILRB2 KCNE3 OSTC ZMYND15 HACD3 PFDN6 IRAK3 UBE2G2 CETN3 HSPA6 TSPAN32 SRPK2 NSG1 TBC1D31 ZNF792 HOMER3 RPL17 RP9 SP4 HMGN1 PLP2 NOP16 PFAS CCAR2 MPP1 MRTFA ANXA2R MRPL21 REXO4 ABLIM1 CUTA HSF2 SLC25A23 RPL13 TMEM14A RPUSD4 ENO3 TMEM204 LTB4R BEX2 RPL10A GRPEL2 GYPC CD96 ARID3A MT1X AXIN2 FKBP11 RGCC ADAR C12orf57 EIF3M NLRC4 ZNF329 CCDC14 METTL1 ANO10 EXOSC10 FCER1G CUEDC1 CREG1 JADE2 SSBP4 LRATD2 LIPN TC2N CCDC25 HPSE GIMAP6 RPS17 MAX CCDC102A LILRA5 STK40 WDR54 LGALS9 TCEA3 GATA3 MOB1A NUDCD2 CIDEB VNN1 GSN NDUFA12 CD2 MORC3 TPM2 EPHX2 CCDC126 SLC67A1 GOLGA8B ORAI2 DEXI NAIP VPS13B IARS1 LRRN3 LRIG1 CD47 NDUFS4 CAMKK2 PI16 LATS2 FBLN5 IFT57 ECHDC2 CFAP410 SGPP2 ZZZ3 C4orf33 ATP5F1D IFFO2 TMC6 NAB1 PSRC1 IFI27L2 GPR183 CCDC88C ALDH5A1 PCTP MIX23 ACAD11 GDE1 TARBP1 DENND1A SEMA4F ATM D2HGDH PUS1 HCST ZNHIT3 DGCR6 TBC1D4 NPM3 FURIN NOP58 TAF1C BTBD6 SP100 BAX LACTB2 SNURF PLCH2 LPIN1 TMEM106C IL7R OGT BOLA2 HNRNPA1 TRABD2A JMJD8 NCR3 BMP2K SQOR WDR74 ZNF91 KLF9 AQP3 CCNF TMEM121B TM9SF1 PRKCH LIMA1 ANKRD36 FAM193B TAMM41 ZDHHC11 NR1D2 OSBPL7 RPL5 SLC41A3 LAGE3 CYB5A CASP6 GTPBP3 TAF15 IGIP POGLUT3 TEDC1 ITPR3 SUMO2 FAM107B GIMAP5 TMEM116 CCDC92 ECHDC3 PLCG1 ZNF548 PRR5 CDR2 CAMK1D MTARC1 ACP1 CFP MRPL41 GAL3ST4 AK1 ENO2 ZMYND11 SKAP1 CDH23 PRRG4 EPHA1 SELPLG SMARCD3 FAM3C NHP2 PCNA DNAJC5 LBH TRANK1 TIPE2 ZNF593 PLEKHA1 TNFRSF25 CDC25B HSPB1 SLC36A1 ZNF266 CD8A GBGT1 CLYBL LMTK3 ITGB7 LTA PSEN1 MT1F DYNLT2B FN3KRP FCGBP ERICH1 TBC1D2 FBXO30 EEF1G ZNF395 RDH14 PTPRCAP MRPS12 USP13 NADK DYNLT1 SLAMF1 CCT3 RASGRP1 CPEB2 IL32 LY9 MCEMP1 SNRPN RALGAPA1 ZNHIT6 SBK1 CD3E PIGU KLRG1 TNFRSF4 SUMF2 PPP1R13B CAPS MTMR10 STAMBPL1 NUCB2 MCTP1 ZMYND19 RPS15A ENOSF1 INPP5A RPL7 DSE DNLZ RPL14 IFT25 LRRC25 SEC11C SUPT3H DMAC1 LEF1 WDR18 SLC26A11 LDHB RPS27A NKTR KRABD3 TRAPPC2L PAK1 TCEAL3 GSTM3 ASB1 SUSD3 SPI1 HPCAL4 MTF1 SH2D1A TCEAL4 PRAG1 CD27 TNFRSF8 NELL2 MAP4K5 ADGRE2 RTTN OPTN AVL9 PFKM MSRB3 APAF1 ARL2 CCDC106 P2RY11 TMEM50B LACTB PHPT1 IFNLR1 MAL UNG PGD MACROH2A2 MAGEE1 SERPINA1 INPP5E H2BC5 IL17RA RAB27A URGCP CLEC4D SERTAD3 RPL9 AP4B1 SNX4 COA4 PRKCA SLC16A5 RPL23 POLR1E CARD11 MDC1 TRIM25 FAM171A1 CRIP2 NUDT16 USP15 MRPL52 CDK14 ZFP90 RPL12 FMNL3 NDST1 SULF2 ACTL6A ITGAM NPAT THEM6 HABP4 FKBP1A ARRDC5 PSMD14 RIN3 CBLB HMBS AKAP13 KLF12 USP32 P4HTM COTL1 METRNL DGCR2 HNRNPDL TXNRD1 EEF1A1 RNF126 POLR3E MTX3 RRAS2 SERPINA10 DRAM1 CDK10 ZNF777 TCF7L2 POLR2J3 USP36 DNAJA4 SESN1 NOSIP FHIT CLEC2D RPLP0 KLHDC8B FLT3LG CRYZ SLC2A4RG SSR4 THOC3 TOP6BL NME8 RPS24 PRDX2 ZNF480 RALGDS RASAL3 IDNK H2BC12 RPS21 LCK MIF NAE1 TBXAS1 CXXC5 GNB4 ZNF146 FAM133B RBIS MAN1C1 TYW3 ATP8B2 KLHL3 STK25 CD3D DCTPP1 LIME1 NEMP1 EVL CUX1 CD40LG AAK1 KAT2A ZNF827 H4C14 SERPINB8 INTS2 RTBDN RORA RBM3 ARL4C RAB11FIP3 TP53I13 DPP7 ALKBH8 PABPC1 PPIL3 KIAA0319L C19orf12 SRSF8 DYRK2 GLMN TAPBP SHISAL2A SIT1 RPL26 PNPLA7 SARM1 CD28 FBXL5 MYC TLE5 IL11RA ABCB1 C1GALT1C1 MRI1 CD5 MX2 FAM241B CLIP1 ERLIN1 TCEAL8 EIF1AX ACKR3 S1PR1 TNFAIP8 PTPN22 GPR18 G6PD RPUSD2 CTLA4 MAP4K1 SRGAP2 TLR5 DRC2 SLC71A2 SH3KBP1 PPFIA1 ADHFE1 BEX4 GTPBP8 VARS2 CD302 TRIB2 SPOCK2 ERO1A UTP3 MAD1L1 BACH2 PLSCR3 CRY1 SMAD5 DIDO1 APRT SELL BNIP3 IMMP2L SECTM1 GIMAP1 FHL3 RAB24 BAG3 PCID2 CLEC4E LILRA6 DHTKD1 MAP3K20 SLC7A1 HNRNPK MPZL2 EID3 ARHGAP33 MAF NMT2 SNRPD3 DDX24 MBNL2 TSPAN18 OPRL1 CMTM3 CEBPA CRBN BIN1 FARS2 TXK GRINA PHF14 PPIE TTC3 TESPA1 NVL TRMT13 PLXDC2 RPS15 IGSF6 CHCHD10 NOP56 SPDL1 HDDC2 PPP3CC UQCRH GPR141 JAK2 CKAP4 H2BC18 OSBPL1A LPAR5 MIS18A PCED1B NME1 CCR7 RHOH MRPL14 ETS1 URI1 ZNF721 CD69 ATF7IP2 DHRS3 TKTL1 MICOS10 MRPL13 FAR2 CSTA ZNF594 IFT38 ITM2A ZNFX1 ZNF232 HPS1 GRAP DMXL2 RETREG1 TOP1MT METTL5 BMI1 TIPE1 ICOS TOMM5 ORMDL3 ASF1A PTMA SH3BP5L CKS1B ADARB1 RASSF7 ARHGEF11 UBTD1 UBASH3A NOPCHAP1 DGKA DDAH2 ARAP1 ENTPD1 H4C3 ACTR5 PARP2 GTF3C6 LYAR KCTD2 DFFA ZNF30 CD320 GAR1 ARL14EP RPL21 PKN2 OCIAD2 CRYGS SDAD1 RARA NUCKS1 ZNF341 APOBR STMN3 BLMH POLR1C
Column: 9883537.f2.txt--Epilepsy-turquoise
Caption: Table S1: significant modules and genes in ASD and EP based on WGCNA  Click here for additional data file

Genes (112): CEP78 ADA CTSW CX3CR1 KLHDC4 PTGDR GNLY STOM PARP15 GTF3C1 SLFN13 ARK2C KIAA1671 LAG3 ACOT7 KLRC2 PDGFRB RAP2A IL2RB CD160 CLIC3 CD247 KLRB1 S1PR5 GFI1 GNPTAB AUTS2 PTGER2 KLRD1 NKG7 EBP YPEL1 GZMB PRF1 PATL2 APOBEC3G TASL PTPN4 SYT11 CCL5 LAX1 SLC1A7 PLAAT4 FASLG RAB11FIP5 ITGB1 TSPOAP1 PDZD4 MCOLN2 RUNX3 CYP4V2 CLDND2 GZMA CHST12 PRSS23 KLRC3 PABPC4 MMP23B SH2D1B HOPX SYTL2 ADGRG1 FGFBP2 EOMES FEZ1 GPR68 NCALD TMEM181 TTC16 ASCL2 PTRH1 ELOVL6 ABI3 SOX13 PPP2R2B ADRB2 SAMD3 DUSP14 AGAP1 VGLL4 APOBEC3H KLRF1 ENPP4 IFNG PDGFD GK5 TTC38 SLAMF7 OSBPL5 FCRL6 GZMH MYBL1 CAMK2N1 PLEKHF1 SLAMF6 TIGIT CDRT4 TGFBR3 C1orf21 CCDC28B F2R TARP STAT4 ZNF683 TOGARAM2 CACNA2D2 PYHIN1 TSEN54 MATK ID2 ERBB2 PAFAH2
Column: 9883537.f2.txt--Epilepsy-red
Caption: Table S1: significant modules and genes in ASD and EP based on WGCNA  Click here for additional data file

Genes (1140): VDAC2 DUOX2 PUM2 MARCHF6 CACNA1E RHOT1 CDH1 KDM5C ABR SMS FTO ARFGEF2 GABRG2 ABCG1 MGAT1 MAPT SLC52A2 PRKCB TIGAR UQCC2 MICA BHLHE22 TGFB1 INSR SLC17A6 REN NANS EMC1 SETD1B NFKB1 GRM4 APLP1 CLTC NPRL3 PCDH10 PAX3 SLC28A1 NUS1 BRAF PLPBP FOXD3 KCNK5 CDK1 CUX1 CD34 GRIA3 ZACN COL1A1 TNF BSN F2R KMT2D ACMSD MEF2A LAT SLC22A1 ALDH5A1 BDKRB1 ZSCAN25 SUCLA2 HNF4A CNR2 TWNK NR1H2 TUBA1A SLC2A1 TUBG1 CLCN7 ACTG1 CAMSAP2 UROD BDNF CUL4B CLOCK MED1 GLRA3 DBH SHBG KCNJ6 PAFAH1B1 NFE2L2 MAPK1 NIPA2 RPL10 KCNH1 CHDH DCAF13 MPLKIP IFNG CNN3 CELF4 PIK3CB SCN7A ZWINT LEPROT PLAU VCP CTSD RBPJ CLCN1 ELP4 TRPV1 ELAVL2 NPRL2 ADRA2B SYBU TRIB3 CPLX1 MCF2L GNAQ CHRM1 A1BG UBTF GCG AGTR2 PCP4 KCNC1 DEGS1 ATRX FGF12 NPY2R EGR3 KCNQ4 MARS1 VARS2 HSP90AA1 PANX1 P4HB KL SLC4A10 PTEN CFLAR EPRS1 P2RX4 PNPLA6 FTSJ1 COMT OPRM1 TMEM25 SSTR1 AZGP1 SLC1A1 OPRL1 OPRK1 SNCA GFER PTH CNNM2 SYCE1L MAPK8 TBCK CNTN6 KIF5C KCNA1 ARHGEF9 FGFR1 CFP KCNQ2 ATP6AP2 P2RY12 PRODH KCNJ11 CAMKK2 SLC7A5 IL10 NEDD4L CACNB4 NRP2 RTCA GNB5 ENO2 KRT5 TMTC3 GSK3B HDAC9 GRM1 ZFHX3 ATL1 GABRB2 ANKH TOMM40 TH NT5E ESR1 GRM3 SEMA7A ASCL1 SMG6 SLA2 BRD2 PPARA PSEN1 KCNT2 PARK7 AGER RBFOX3 SV2B SPDEF ZDHHC24 RMDN1 DNAJC6 TP73 GLUD2 APP ZDHHC8 KIF5A STON1 DECR1 FOLR1 LAMC3 PTPA UBE3A FOXP1 AQP4 SLC6A12 MT-CO2 RASGRF1 HK1 MARCHF1 CACNA1S ALG13 CACNA2D1 DDIT3 CD68 GSTM1 KCNH5 IL1B KEAP1 TNK2 KLHL1 NARS2 ARFGEF1 GJA1 P2RX2 TMX1 MSH3 WAS RALBP1 TRIO VAMP2 AGTR1 ADARB1 CREB1 SIGLEC7 SPTAN1 FYN PARS2 GRIA4 NLGN2 ADRA1D SYNM IGF1 PIGH TRPM6 NEUROD1 EIF2S3 GALR1 SLC6A9 ABCC9 CYP1A2 TAT GRIK1 TXNRD1 CCN3 AP3M2 CRAMP1 WNK1 STRADA CSF1R CHRNA4 RAPGEF2 PTCH1 HSPG2 HIP1 GABRD LEPR NR4A2 OLFML3 SMOX SCN9A NKX2-1 KCND2 MYD88 AP2M1 TRPM3 ITGA5 PLK3 IL13 CACNA1G CADPS2 KRAS SLC16A7 GJD2 ASTN1 WDR45 FAM20C OTUD6B CRIP2 STAMBP CCR2 PIGN SLC5A2 YWHAG HACD1 HSP90AB1 TCF3 DUOX1 CLCN2 KCNB1 PTGES PPARG SOD2 SLC9A9 TBL1XR1 MOK CDKL5 RET SETD2 MFAP1 SST BRAT1 APBA2 KCNV2 TNFSF11 SLC9A1 SP1 ABCA1 PCMT1 TFPI KCNJ10 NNMT JRK MBD5 CDYL ASAH1 VDR PIGA CPA1 HAX1 HCAR1 GREM1 NTNG1 SYN1 SV2A POU2F1 CTNND2 TANC2 GNAO1 SCAF11 MEF2C JUNB CUX2 GABRA5 APOE TGIF1 CPT1A FOXG1 WDR73 BDKRB2 CRISP2 INS TERT SEC24D PHLDA1 CHRM2 SIRT3 FGF13 ABCG2 SLC7A11 RBFOX1 COL18A1 TSC2 RAI1 NTNG2 IRF2BPL DPM2 CISH CHRNA7 SLC5A6 RMDN3 SLC1A3 CAT SLC7A3 SLC8A1 PRKCD CLU LIFR C1QA STAT3 SPAST SYT1 SYN2 SETD1A RMDN2 ABCB1 ADIPOQ CACNA1A TREM2 TUBB3 TSC1 SCN3B PLXNA1 PIK3R4 DLX1 ANK2 PACS1 EPHA3 PPP1CB TPP1 OPN1MW2 EPHB1 KIF4A KCNA2 MT-CO3 ASIC2 SLCO1A2 GLRB KIF22 EPHB2 SYT2 ADORA1 IL4 JAG1 ACP1 KHSRP SYP SLC33A1 AMPD2 MDM4 JUN CHRNA2 POMC TRPM2 IQSEC2 NAPB KLK8 TUBB2A RELA KCNK3 GAB2 MOG MTOR GRIN3B GABBR1 AKT1 LTBP3 SLC16A1 STX1B ATM ACHE NEFL CXCR2 UGT2B15 IL1RN CHMP1B PLA2G6 TCF4 BAG6 NPAS4 CYP3A4 MTHFD1 TRAPPC10 SLC12A3 ADCYAP1 PSIP1 DAG1 ACKR4 TMCO1 TGM6 PRM3 RECK HOMER1 ST8SIA2 NGF CACNA1C PRICKLE2 SCNN1D NR1I2 PHF6 SMUG1 ARX ABCB6 ECM1 RAB39B CYP3A5 CMA1 CERT1 KCNK10 AKT3 PRKG2 SCN2A TAS2R38 SLC27A4 CNTN2 MT-CYB LMNA HSPBAP1 NTRK1 ELN SUCO HSPA4 CRTC1 RUNX2 SLC20A2 CAPN5 TLR7 SEZ6 GSTM2 HECW2 SLC25A21 COTL1 UGT1A4 NEXMIF VCAM1 NRAS AP3D1 BEST1 DYRK1A F9 CREBBP POLG PTPN23 ME2 ANXA1 GRIN1 DPYSL2 ZFYVE9 NIPA1 MAPK10 CALB1 SHMT1 CHRM3 AQP6 KRT10 STARD7 PANX2 MECP2 GLRA2 QARS1 PPP3CA PCDH12 OGA TRPM8 DAPK1 TRMT10A RBFOX2 SNAP25 APEX2 IER3IP1 KCNAB1 DEPDC5 SH3GL2 DMBX1 PAK3 SCN1A ADA FOSL2 DRD4 SLC2A4RG FBLIM1 KCNT1 PIK3CA TAP1 DMD BAD ALDH7A1 PTK2B SLC18A3 FFAR1 ADAM10 PURA NHLRC1 KMT2A AIFM1 HCN1 SRPX2 HSPB6 ABCG4 BECN1 MMP9 EARS2 SLC6A13 GLUL PDYN PRL CSTB PVALB CHI3L1 SLC35A2 VARS1 GSTT1 DAP DNAH8 ELMO1 GRIN2C SLC35A3 DLX2 SCN3A PHEX NDRG4 PRNP RORB EXOSC3 AGMO TBC1D24 HCN2 TSPO IL1A LGI1 UCP2 ABCC1 SLC35G1 MAGEE1 SLC12A5 LETM1 GRIK2 SPARCL1 SCN1B HLA-B GABRA3 GRM5 DHCR24 DNM1L SLC6A1 NHS FABP7 LRFN4 NUFIP2 CACHD1 HSPB1 NTRK2 GABPA ATP1A3 NAPA CYBB ARPC2 CLCN4 ADAM22 CNR1 S100A10 NUP98 ADORA2A TIMM50 ZFYVE26 KCNQ3 CDX2 PTGS1 COL2A1 TFCP2 GABRA4 BACE1 GAL IL2RB CAPRIN1 TARS2 AFF2 MMP2 RNASET2 ACE CXCL1 SYNGAP1 LAMC2 ACTB MIF TNFRSF13C ALPL ADRA2A PLA2G1B CCDC6 FOXO4 SLC18A2 ERBB4 GLI3 KCNH2 ABCC2 HMGB1 IDH1 EGR1 UBQLN1 CYP19A1 CYP1A1 MTHFR GRIN2B EIF2A AQP1 CYP2C19 LPA NGFR TRAF1 PLAT HLA-A EPM2A EEF1A2 ILK CNTNAP4 CCL2 ADGRV1 TSPAN31 CALHM1 VDAC1 S100B RHOBTB2 MT-ND6 GAD1 GPX1 GAD2 CNP PCDH7 CAMK4 TNFRSF1B ST3GAL3 STXBP1 PIGQ PRKCA EPHX1 NKX6-2 PRSS55 ADAM23 OPN1MW GABRA2 KCNMA1 SHANK3 KCNH7 STON1-GTF2A1L NRG1 PITX2 NR3C1 GC PPIA KCND3 EXT1 PHOX2A WASL TOP3B WWOX LGI4 PDPK1 STX1A SGSM3 EEF2 RGS4 IDS HES1 DSCAM NLRP3 POGZ DDX3X SLCO2B1 PLP1 EPO ARID1B KCNK2 SYNPO HNRNPU PIGT PHOX2B SRCIN1 TNFSF13B ERN1 KDM1A ALB SLC12A1 SGCE FN1 FOSB CALCA MICAL1 GABRR2 BMP4 IDO1 ISYNA1 PCDHB4 LPL BCL9 NF2 RELN PIGW ARHGEF2 DPP4 BCHE C12orf57 UGT1A6 EEF2K KANSL1 SYNJ1 TUBA1B DRD2 HPGDS KMT2E CHL1 SOS1 NRXN1 SOD1 LNPEP GJB2 MSC REM1 ANKRD11 PRDX5 GRM7 HCRT MUSK PEX5 DHRS9 SLC6A8 SLC4A3 EFNB3 ESR2 CLN8 GABRA6 NRXN3 SCARB2 HDAC4 PAM GFAP FOXRED1 VEGFA LAMB1 OTX1 FLNA SIK1 THBS1 SLC35F1 RORA CYP2C9 IQCM ERMARD BCS1L TLR4 RARRES2 HIF1A PPIG IL2 ATP7A GLP1R AFM SLC32A1 ATF3 CASP9 AKR1C3 ABCC5 GAPDH GRIA2 CACNG2 APRT FST COL4A1 UBC UGT8 CCM2 CACNA1H PMPCA MAP6 KCNK9 HCLS1 SLC1A2 COX8A CD38 DPYSL3 SLC12A6 NTF3 SORCS2 PDXP FASTK SND1 ASXL3 RNASE12 DNM1 ATP6V1B2 CYP2D6 CNKSR1 SV2C CACNA1D DCX DLG4 ALDH6A1 SRF AR PACS2 KCTD7 LGSN BCKDK RACK1 CHRNB2 DLG3 UGT1A9 ACSM3 SMC1A DEAF1 LIAS GRK5 GLUD1 ARSD IDH2 BRD4 WDR37 FOXP2 DXO VIP PCDH19 SHROOM4 GAP43 PIGM AUTS2 HTR1A CAP1 GHRH GABRB3 KRIT1 TESC GABARAP HCN4 SZT2 GRIN2D ABCD1 PAX6 CYP2B6 MCAT TUBA3E MLLT3 SLC45A1 MT-CO1 NPTN PTOV1 PDP1 PTPRD TLR3 FMR1 SCN8A ARSA TARP SLC6A11 SLC44A3 TSPEAR OPRD1 MAGI2 SLC6A3 ARHGEF15 ODC1 NDUFA13 MST1 SCN5A DGKE BBS1 NSD1 NHERF2 REST MCTS1 SPZ1 SRI SOX2 ABCA2 ACR UGT2B7 RGMA PQBP1 PTPN4 CP TLE4 C9orf72 PHGDH P2RX7 SGK1 JUND ALOX15 PDHA1 SIRT1 CTNNB1 GORASP1 CHRFAM7A CD36 LRP2 TACR1 MAST4 CRIP1 INO80 FARS2 BCO2 HTR2A BNIP3 GRIK4 L2HGDH FGFR3 BCL2 RPS19 TBC1D9 ZNF804A VIM TLE5 CX3CR1 PIK3CG TSHR ABAT MAPK8IP3 MVP OPHN1 PLCG1 HSPB2 TCOF1 PRICKLE1 TK2 PDGFB TPO TRPC5 CREBZF LGI2 ALG6 SLC13A5 ZEB2 GRM2 HDAC2 TAC1 HSPB3 SCN2B UGT1A3 RPS27A CNKSR2 SC5D CAPN1 NOS3 WNK3 OR2AG1 SCN4A CASP3 DIAPH1 EFHC1 LEP CNTNAP2 PTHLH NONO NPY CACNA2D2 FIG4 GTF2A1L GRIN2A RAN MATN4 CEP128 PNPO DNMT3A SORBS1 PARP1 LAIR1 PDLIM7 GRM8 TNFSF14 CYP2C18 TP53 PLCB1 NES SPG11 PIK3CD GEMIN2 COQ8A PLN SLC25A22 GPHN IL6 DESI1 FRRS1L OPN1MW3 BCL11A AMT MTR CSNK1E GRIA1 CRP F2 ADK ABHD6 PROS1 CDK5 RYR2 MPO MMP3 PLA2G4A VRK2 SLC17A7 SELENOW CPA6 NSF CSF2 CALB2 IGFALS UCHL1 KNG1 SOX11 KCNQ1 NPFF GDNF KCNQ5 ATP1A2 CLC SERPINB6 CACNA1B COL4A5 CIC ICAM1 SNX25 SLC6A4 GLRA1 GABRA1 SLC12A2 CYFIP1 CSNK2B EGFR IL17A PRRT2 TSEN15 GOPC KCNIP3 KCNAB2 CHD2 ATP6V0A2 RARS2 UBE4A SHC2 ATP6V1A PICK1 ZDHHC9 MTRR CAMK2D EHMT2 CASP8 PTGS2 LMAN2L GLO1 SAMD12 ELFN1 BBS4 TRH APOBEC1 CHD7 SLC8A3 ADGRG1 TRPV4 BCL2L2 SATB2 FOS ACADS
Column: 9883537.f6.txt--EP-related_genes
Caption: Table S5: ASD- and EP-related genes from DisGeNET database  Click here for additional data file

Genes (1023): LIG4 MIF FAAH GGCT DPYD FABP7 ACTN4 TNPO3 TSC2 IL1RAP FOXN1 FBXO31 SPINT1 CYP11B2 STX1A TRPC5 PAH VIP NR3C1 IL9 RFC1 PTGS2 HOXB1 GABRG1 USP7 PPARGC1A GRM8 NFE2L2 CACNA1D ACSM3 SEPTIN5 APP TSNAX UBE4A MYH10 IL1RN PLA2G12A MTNR1A GSR XRCC6 NCAM1 DHCR7 CCL2 GRAP2 HERC1 PIK3CA NRXN1 CADM1 DHCR24 SAFB PTGES3 TBR1 ADRA2C HOXD11 RYR2 IL4 MTHFR TRPC6 TUG1 ARHGAP24 SLC12A3 LRRTM3 CCL11 IL1RAPL1 NTSR1 AR CADPS2 PTCHD3 IL5 SNAP25 COX8A SSTR4 CYFIP1 HMGB1 CNTNAP5 ZNF407 PPARG CLIP1 RPP25 DRD5 MUSK CBLL2 S100B HLA-C SOX3 PRODH KIAA0319 SCN1A PTGS1 BCL2 SAA1 SYVN1 DISC1 SYNE1 IFNG CHD5 LOC107987479 POU3F2 FUZ ZIC2 ELAVL2 SEZ6L2 CNTN2 PREX1 NLGN3 GSTK1 SENP7 SLC38A1 NTS ABCB1 TSPO EPHA5 OSR1 COL4A1 NSD1 SMARCB1 PAK2 FH CYP2C19 AADAT XRCC4 CAT PTPRT PPL MIB1 RTN4R HP TIMELESS WASF1 AIMP2 IGFBP5 GRIN2A PSEN2 PRICKLE1 GRM2 RBM45 SLF1 AMY1B TAAR6 UROD ARHGEF15 LRP1 PRLR PKD2 TSPAN12 INTU EPHX2 PIK3CB ACTB MECP2 IMMP2L TRIM32 ADNP DNASE1 ARSD FAP CNTNAP4 NANOS1 ARX CNTN5 ITPR3 APC CTSC FOXE3 MBOAT7 MAPT UNC80 FABP1 MTNR1B ATP13A4 CAPRIN1 AIM2 LGALS7 ARFGEF1 NOTCH1 ABAT NTM RAB2A SYN1 MAPK3 VEGFA CUL3 PRKAG2 PLA2G4C DRD2 AFF2 IQCB1 ZBTB18 PTEN ASXL3 SYBU STX16 KLF12 NOC2L OXT S100A1 GZMB PCYT1A MME ANKRD11 IGF2 SPZ1 CDH10 NR1D1 GRIK2 NLGN2 TMEM187 LRP2BP PPP2R5D CNTF LNPEP SCD MEFV DYRK1A DNMT3A CHD2 ENO2 OPN1SW PRRT2 KCNJ10 CHD8 FABP3 AMY1C MNT DAO DRD1 CIRBP AMY1A EN2 TFB2M GPHN GRIK4 PARK7 MIA OPRK1 DGCR2 CRP OPRM1 CYBB IRS2 JARID2 PITX2 PLA1A FKBP5 ELMOD1 SLC35A3 TPI1 HLA-DRB1 HAGH PRKN NGFR SLC26A1 AGRP CYP2R1 CSF2 LBX1 FOXP1 ATG7 PVALB IL17RA HSPA1B GREM1 HEY1 RELN BACE1 SLU7 SETD1A DDX53 UBA6 DLX5 DPP4 CAMK2A WWOX CRK TERT GAN ARID4B AHSA1 GALNT17 HTR1B HTR1A SLC6A2 UBE3A KIRREL3 ARHGEF7 IDS SLC32A1 KCNJ2 FEZF2 HLA-DPA1 DTNA RBFOX3 SPAST SET SBF1 BMAL1 MOG DST HEPACAM RPL10 POGZ DPP6 NCOA6 ODAD4 TRPM2 DDHD1 DIO3 DLX2 RBFOX1 SAA2 GAD1 DNMT3B ALDH1A3 TRAPPC8 APCS NEXMIF GRIA2 COMP RPS6 CDCA5 LDHB EIF4EBP2 HNRNPU GEM CAPG TBXAS1 LAT ASTN2 NRG1 TPH1 PF4 SIL1 LMNA ARID2 ELP4 TGFB2 CPB2 ESCO2 STAM SLC25A12 TOR3A UPP2 PHB1 SLC7A5 PDE10A KMT5B TNFRSF1A NTRK1 TLL1 CYP1B1 PHB2 DIP2A KMT2C ERCC2 UBE2K RNF135 FAM107A BAIAP2 DDT GABRQ MAOA GRP CD226 CACNB2 IL10 TLK1 CREB1 HRH4 STAT5A PAG1 TOP1 GRM5 THBS1 ARHGEF3 MBD5 SND1 GDNF NEGR1 CTNNB1 CYP11A1 EHMT1 DOCK4 SOD1 GPR42 NEO1 CACNA1C SNTG2 MAGEL2 DAB1 THRB DIO2 NOS2 TCF20 MMP9 DNMT1 NFKB1 DLX6 TGM2 SATB2 RNF19A SUB1 FA2H TPH2 RORA MARK2 TRH PRSS55 ADRA2B GNB1L NBEA PTPRG NGF RIT2 ICA1 EZH2 DPYSL3 VPS18 CADPS SCN8A RPS6KA6 CYP2E1 SNCG NPPA NDUFV1 LAMC3 CHD4 SLC2A3 SOD3 LOC102723407 POR IL23A PRL KDM5B AIF1 HLA-B RMDN1 SLC6A1 PRDX2 AVP HFE GRIA1 CARS1 ALDH1A1 CASP1 CD79A CCL7 UGT1A1 MSX2 DLGAP1 SIN3A CNTNAP3 ATP8A1 DBI MSC FOXC1 ZNF335 MSANTD2 DGCR6 CDH13 HLA-DPB1 TBL1XR1 TLR4 HLA-G L1CAM CHRNA3 GSTM1 NRCAM SYN3 CDH8 TAOK2 SMARCA2 PSMD12 ARID1B BDNF PSD DEPDC5 SH2D6 PCDH15 GSK3B PLAUR ASNS SLC16A7 SYN2 CDX2 LGALS7B DEAF1 LTA CDH11 ERVMER34-1 LRFN2 GPR37 GLUL CLDN5 HTR2C RMDN2 FADS2 KDM4C P2RX7 CNTN6 TOP2B PCBP4 GLO1 TGM6 CRISP2 MAP2K1 IQSEC2 CNTN4 CRH WDR90 EYA1 NAA15 CYP2D6 SHBG MOCOS ABCA7 MTRR BMAL2 MSX1 SETD2 CD69 IL13 SOX9 KIR2DS1 DMXL2 YWHAE EFCAB5 SCN3A SRRM4 MTOR ARTN CA2 EIF4E CYP27A1 WDR45 GTF2I IRF1 CUX2 KCNMA1 CD38 NLGN4X DHRS9 SORT1 GSTP1 PAX3 FMR1 SIRT1 LRFN5 BRS3 CARS2 RAPGEF4 SLC7A8 ABCB6 FAM120C VCP MMP3 WDR62 ST14 DMD SLC6A8 PIK3CG CC2D1A GPR155 FOLR1 FNDC3A CDKL5 CHRNB2 TNRC6B HOXA1 PTGES RERE TBC1D9 SLCO6A1 LRRN3 INSR TBL1X MKNK1 NR4A1 TAFA3 WDFY3 RBFA GSTA1 ACTC1 SBNO2 CASK TCN2 NDUFS1 SYNGAP1 TRERF1 BMP1 SLC1A1 SERINC2 BMP4 EGFR CXCL8 IL1RAPL2 SETDB1 NR4A2 RARB CPEB4 ARHGAP32 CHDH NXPH1 FOSL1 B3GLCT OLIG2 RHD SEMA3F HAVCR1 PLG COBLL1 GRIN2B GRM1 JMJD1C ZNF292 SRF HSPA4 PCDH9 TESC INS CD5L CX3CR1 RTN3 PPP1R1B ERBB4 NRIP1 RIMS1 GAD2 DIABLO CYP11B1 BCKDK EGF ASCC1 EDNRA CELF4 KIR3DL1 FEV PAM AFP MARK1 MAPK8IP2 ANK2 POMGNT1 PERCC1 NCS1 NRP2 DIPK2A SEMA5A ACACA NPY CLEC7A UCP3 HTR3C MCPH1 HPGDS LRP2 CAD HRAS SHANK3 ERC1 FYN SLC16A2 FOXG1 AUTS2 UPF3B KIF21B TRIO CYP1A2 AKT1 GRPR SCN9A PITX3 ADRB2 CXCL12 SLF2 DIPK2B HSPA1A ERMN ANK3 MAP1LC3B REST SLC1A2 TBX1 F2R BST1 SNRPN KLF16 KCNQ2 ARHGEF10 MYH6 NR3C2 STS OPN1LW COX5A XRN2 COMT H1-4 ELMOD3 SMS MYT1L AMT FOXP2 PTCHD1 SAT1 CACNA1B HLA-A TNF PHF21A ROS1 PAFAH1B1 FOXP3 PSD4 PER1 SLC2A1 USH2A ARHGEF5 OPN1MW3 HNF1B PCDH19 ATP13A2 TET3 GPRASP2 HTR2A WNT2 CDH9 NCAM2 CHRNA4 LAMB1 CUX1 SDC4 TAL1 WT1 UBXN11 CREBBP HOXB8 MBNL1 OTX1 SHANK1 ZNF804A GRM7 JAK2 DDIT3 KATNAL2 IL2 GABRA5 IRS1 FGFR2 ARSA SLC18A1 NRXN3 ADORA2A KDM5C CER1 DRD4 CYP19A1 CNTNAP2 MRC1 JAKMIP1 RMDN3 SCN2A MAPK1 CLOCK MET ADRA1A SCT APOE CXCR6 SYNM IL37 CAPS2 ACAN SLC19A1 HTR7 NRXN2 NSUN2 MLF1 SKIL KNG1 CHD7 PON1 SEMA3B ADAM10 IGF1 GSTT1 APOD WDTC1 AVPR1A AIFM1 CALB2 GFAP MRTFB RANBP1 ADCYAP1R1 LYZ SLC12A5 FAN1 RETN GATA4 PLAC8 DAOA NFIB CHM RAB11FIP5 MAOB ITGB3 SNCB POLDIP2 NEMF MIP ROGDI DLG4 WNT1 IFNA1 PAX6 ATP2B2 EEF1A2 EPS8 KCTD13 ZNF713 CD40 LEP OGG1 TWIST1 IL17A CACNA1H SFSWAP CHRNA7 PEG10 FOLR2 CIC ESR2 PTPRA GSTM5 CEP41 NOS1 MDK CAMK4 ARHGEF9 KANK1 DECR1 LPAR2 SH2D1A SLC9A9 SETD5 AANAT PCDH10 CASP7 TMEM185A IL7 LOC102724971 COL9A3 SEMA6A TGFB1 COMMD1 HAVCR2 SLC6A4 FBLIM1 PRKCB MEF2A ABCA13 NKX2-5 IL23R SHANK2 KDM5A HGF LIN7B AHI1 PIEZO1 PRPF8 CACNA1A VRK3 DRD3 STX18 VPS13B NUFIP2 BUB1 SOD2 SNRNP70 FGF2 CBLN2 MT-CO2 SOAT1 MAPK7 SLC3A2 MUL1 ZBTB20 SEZ6L RAI1 ARLN HDAC4 GPR50 SOX5 MSN SMARCA4 SLC27A4 ST8SIA2 SUPT16H TM7SF2 DCD KRT7 CTNND2 ZNF462 ASH1L SLC7A3 NF1 IFNA13 CFP BRINP1 OXTR GDI1 ELK3 GLRA2 GABRB3 MACROD2 NCOR1 POMC BMS1 RANGAP1 CS GABPA SBNO1 MEF2C ADA FOXF1 LRRC4 AHR SRY RAC1 TRHR GRIN1 DNMT3L TCF4 DLGAP4 ADGRL3 FADS1 DLX1 CPOX TET1 GABRA4 TSHZ3 CMIP SLC6A3 EXT1 FGA EBPL IQGAP3 NLGN1 FABP5 KIF1A CTTNBP2 CCL17 SCLY P2RY12 OPN1MW2 ITPR1 SLC33A1 TERF1 SERPINA5 STAT5B PPP1R2C TLK2 PLCB1 BAG1 TSC1 PRICKLE2 HMGN1 RABEP2 PDZK1 KLRC2 PHLDA2 HERC2 RHCE ATP10A BRCA1 IL1B IL6 NR1I2 NBEAL1 ASMT METTL21C MAPK14 TMLHE CHAT MPDZ PTPN4 XPO1 CLN8 IL16 SPN CACNA1G PEX7 NOS1AP TAC1 RAB39B IL1A ELOVL2 HES1 SLC52A2 PRRX2 OPN1MW AGFG1 TRIP12 ARNT2 ACKR3 ESR1 APOC1 PPARA MKI67 TAOK1 SYTL4 TIMP4 IL18 CLDN12 DPP10 APBA2 CDH2 SLC12A2 MYO16 PIK3CD EPHB2 IL15 ANGPT1 NUAK1 VDR
Column: 9883537.f6.txt--ASD-related_genes
Caption: Table S5: ASD- and EP-related genes from DisGeNET database  Click here for additional data file

Paper: PMC9806688
